Source: Rummagene, which extracts columns of genes from supplementary tables. Genes are given as human symbols even where the study used another organism, and not in the table's order.

Genes (10): ELOVL5, TBP, ACSL4, FADS1, ACSL1, HSD17B12, GAPDH, FASN, CPT2, FADS2
Column: 12933_2022_1458_MOESM2_ESM.xlsx-Human_qPCR_primers_mRNA-Human_Primer_Sequences
Caption: fluids, and their differential regulation in disease, including diabetes and heart disease (Additional File **2**)  Additional file 2: Table S1. Primer sequences

Paper: PMC8876371
